Gene lists read by software from the paper's tables and supplementary files (Rummagene). Names were converted to human gene symbols, whatever the organism studied; row order is not kept.

Genes (10): ADAMTS13, EFNA5, ERAP1, FLT3, FN1, IFNAR2, IL13RA2, MST1R, SLC44A4, TGFB1
Column: sciadv.adk8173_sm.pdf-17-Gene

Paper: PMC10830103
